Paper: PMC11305214
Source: Rummagene, which extracts columns of genes from supplementary tables. Genes are given as human symbols even where the study used another organism, and not in the table's order.

Column: main.nxml-Table_3-Index
Genes (5): C3 C5 C2 C6 C4A
